Paper: PMC7084352
Gene lists read by software from the paper's tables and supplementary files (Rummagene). Names were converted to human gene symbols, whatever the organism studied; row order is not kept.

Column: ijms-21-01641.nxml--Gene
Genes (9): PRMT1 ODC1 NOS2 DDAH1 PRMT2 PRMT5 ARG2 ARG1 DDAH2
